Gene lists read by software from the paper's tables and supplementary files (Rummagene). Names were converted to human gene symbols, whatever the organism studied; row order is not kept.

Genes (556): ABHD4, ACAT2, ACKR1, ACP6, ACVR1C, ACVRL1, ADAMTS9, ADM5, ADRA1B, ADRA2A, AFF3, AJUBA, ALDH1A2, ALDH6A1, ALK, ALX4, AMPD3, ANKFN1, ANKRD13D, ANKRD42, ANO3, ANOS1, ANPEP, APIP, APOE, AQP10, ARAP1, ARG2, ARHGDIB, ARHGEF17, ARK2C, ARL14EP, ARL15, ARMCX2, ARRDC2, ASB9, ASXL3, ATG2A, ATRX, B4GALNT1, BACE2, BAG3, BAIAP3, BAZ1B, BFSP1, BIK, BMAL1, BRMS1, BTN3A3, C11orf68, C11orf87, C1QL4, C1QTNF12, CA10, CACNA1D, CACNG2, CACNG3, CACNG7, CADM4, CALCOCO1, CAMK1, CAMK2N1, CAMKV, CAPN6, CARNS1, CASP10, CASP4, CASP8, CAT, CAV1, CAV2, CAVIN4, CCDC146, CCDC181, CCDC80, CCDC90B, CCDC9B, CCKAR, CD164, CD200R1, CD226, CD24, CD55, CD82, CDCA7, CDH4, CDH8, CDKL4, CDKN1C, CEBPD, CEP126, CEP41, CERS4, CES3, CFAP251, CFAP263, CGNL1, CHGB, CHRFAM7A, CHRNA7, CHST15, CIBAR2, CITED4, CLIC3, CLP1, CLSTN2, CLU, CMKLR1, CNOT12, CNTNAP3, COA4, COL11A1, COL13A1, COL19A1, COL8A1, COL8A2, COLEC12, CORO1A, CORO1B, CRACDL, CRTAC1, CSKMT, CSPG4, CTBS, CTR9, CTSF, CXCL14, CYBRD1, CYFIP2, CYP51A1, DAPL1, DBF4, DCDC1, DDAH1, DDX60, DDX60L, DEPDC7, DIRAS1, DLGAP3, DLX3, DNAH10, DNAH3, DNAH9, DNAJC24, DOC2A, DPF1, DPF2, DRG2, DTX3L, DUOX2, EFHC2, EFHD1, EFNA2, EHD1, EIF3F, EIF3M, EIF4A2, ELAVL2, ELAVL3, ELP4, EML3, EMSY, ENO2, EPB42, EPS8L1, ERAP2, F2R, FAM110D, FAM111A, FAM131B, FAM20C, FAM241A, FAM89A, FANK1, FAT2, FAXC, FBN1, FCHSD2, FEZ1, FGF1, FGF3, FHAD1, FHIP1B, FILIP1L, FMN2, FN3K, FOLR1, FOXC1, FRMD8, FZD7, GALNT18, GANAB, GAS2, GCSAM, GDF6, GHR, GLI1, GLT1D1, GOLGA7B, GPC3, GPR22, GPR26, GRIK4, GRK5, GRM8, GSAP, H2AC20, H2AC6, H2BC18, H2BC21, H2BC9, H3C10, HARBI1, HERC6, HES4, HIPK3, HMGCS1, HOXC8, HOXC9, HPS5, HPSE2, HRCT1, HRH3, HS3ST2, HS3ST5, HS6ST2, HSDL2, HTR1E, HTR6, HTRA1, ICAM1, IER3, IFIH1, IFIT2, IFITM3, IGFBP4, IKBKE, IKZF1, IL1RAPL1, IL1RN, IL32, INPPL1, IRAG1, IRF6, ITPRIPL1, KCNC4, KCNH8, KCNK10, KCNK13, KCNK6, KCNN3, KCTD14, KDM2A, KIF21A, KLF7, KLHL14, L3MBTL4, LAMA3, LAMB2, LBHD1, LCN1, LDLRAD4, LGALS1, LGALSL, LGR4, LHFPL4, LIPG, LMO2, LMO4, LOC400499, LPXN, LRATD1, LRP4, LRP5, LRRC10B, LRRC4C, LTBP1, LTBP3, LYPD1, MAN1C1, MANBA, MAP3K5, MCM6, MCM7, MECOM, MED19, MEN1, MERTK, MFAP4, MGAT3, MGLL, MIMS2, MITF, MMP24, MMP28, MOK, MOV10, MPPED2, MRPL16, MSI1, MT1E, MT2A, MTMR7, MUC15, MVP, MYB, MYO7A, NACAD, NACC2, NADSYN1, NANOS1, NAT10, NCAPG2, NECAB1, NEFL, NEFM, NEGR1, NEU3, NEUROD4, NFIX, NFKB2, NHERF1, NLGN1, NLGN3, NLRC5, NLRP1, NME2, NPY, NR1H3, NRSN1, NTF3, NUDT11, NUMA1, NXPH2, OAF, OCA2, ODAM, OSBP, OSCP1, PABPC4L, PAK5, PALM3, PALMD, PAMR1, PANX2, PBX1, PBXIP1, PCOLCE, PCSK2, PDGFD, PDHX, PDZD4, PELI3, PEX16, PFKFB4, PGPEP1, PHACTR1, PHACTR3, PHF24, PIDD1, PIK3C2A, PIR, PITPNM1, PKHD1, PKMYT1, PLCG2, PLD1, PLD5, PLEKHG4B, PLIN2, PLLP, PLPP2, PLPP3, PPFIBP1, PPIC, PPP1R1A, PPP1R3B, PPP1R3F, PRDM11, PRDM6, PRELID3B, PRICKLE2, PRKCSH, PRR5L, PRRG4, PRRT2, PSMB10, PSMB8, PTGIS, PTPN14, PTPRN, PYGM, QSOX1, RAB30, RAB37, RAP1GAP, RAP2B, RASGRP1, RASSF2, RBM4, RCSD1, RD3, REEP1, RELA, RELB, RERG, REST, RGS11, RGS7, RHBDL3, RHOG, RILPL2, RIMKLA, RIMS4, RIN1, RNF141, RNF157, RNF169, RPS6KL1, RRAS2, RXFP2, S100B, SACK1H, SBK1, SCRT2, SELENOH, SEMA3A, SEMA5A, SEPTIN14, SEPTIN4, SERPINB1, SERPINF1, SERPING1, SERPINH1, SESTD1, SEZ6, SFRP2, SHISA6, SIX2, SIX5, SLC13A3, SLC16A10, SLC16A14, SLC18A3, SLC1A2, SLC22A4, SLC25A48, SLC27A3, SLC35C1, SLC43A1, SLC4A3, SLC6A12, SMPD1, SMPD3, SOAT2, SORCS2, SORCS3, SOX11, SP100, SPINT1, SPRY3, SPTY2D1, SRRM4, SSH3, ST6GAL2, ST6GALNAC2, ST8SIA1, STEAP3, STIM1, STK32A, STX5, SVOP, SYNGR3, SYT2, SYT3, SYT9, SYVN1, TAF6L, TAFA4, TAFA5, TAP2, TAPBP, TAPBPL, TBC1D2, TCEAL7, TCF15, TCF7L2, TCIRG1, TCP11L2, TFAP2D, TKFC, TLR1, TMCO4, TMEM102, TMEM132D, TMEM134, TMEM138, TMEM151B, TMEM169, TMEM179B, TMEM200C, TMEM215, TMEM223, TMEM63A, TMEM86A, TMSB15A, TMT1A, TMTC1, TMX2, TNFAIP3, TNFRSF1B, TPP1, TRAF6, TRIM25, TRIM3, TRIM38, TRIM44, TRIM67, TRPM6, TSKU, TSLP, TSPAN11, TSPAN18, TSPAN8, TTBK1, TTC17, TTC9, TTC9C, TUBB2A, TUBB2B, TUBB3, UBA7, UBE2L6, UBXN10, UEVLD, USP35, VDR, VGF, VPS51, VSNL1, WHRN, WNT11, WNT5A, WT1, XRRA1, ZBTB3, ZBTB7C, ZCCHC24, ZDHHC5, ZFP91, ZNF214, ZNF488, ZNF750, ZNF783, ZNHIT2, ZNRD2
Column: NIHMS2078014-supplement-Data4.xlsx-Deregulated_genes_FDR005absLog2-Ensembl_ID

Genes (557): ABHD4, ACAT2, ACKR1, ACP6, ACVR1C, ACVRL1, ADAMTS9, ADM5, ADRA1B, ADRA2A, AFF3, AJUBA, ALDH1A2, ALDH6A1, ALK, ALX4, AMPD3, ANKFN1, ANKRD13D, ANKRD42, ANO3, ANOS1, ANPEP, APIP, APOE, AQP10, ARAP1, ARG2, ARHGDIB, ARHGEF17, ARK2C, ARL14EP, ARL15, ARMCX2, ARRDC2, ASB9, ASXL3, ATG2A, ATRX, B4GALNT1, BACE2, BAG3, BAIAP3, BAZ1B, BFSP1, BIK, BMAL1, BRMS1, BTN3A3, C11orf68, C11orf87, C1QL4, C1QTNF12, CA10, CACNA1D, CACNG2, CACNG3, CACNG7, CADM4, CALCOCO1, CAMK1, CAMK2N1, CAMKV, CAPN6, CARNS1, CASP10, CASP4, CASP8, CAT, CAV1, CAV2, CAVIN4, CCDC146, CCDC181, CCDC80, CCDC90B, CCDC9B, CCKAR, CD164, CD200R1, CD226, CD24, CD55, CD82, CDCA7, CDH4, CDH8, CDKL4, CDKN1C, CEBPD, CEP126, CEP41, CERS4, CES3, CFAP251, CFAP263, CGNL1, CHGB, CHRFAM7A, CHRNA7, CHST15, CIBAR2, CITED4, CLIC3, CLP1, CLSTN2, CLU, CMKLR1, CNOT12, CNTNAP3, COA4, COL11A1, COL13A1, COL19A1, COL8A1, COL8A2, COLEC12, CORO1A, CORO1B, CRACDL, CRTAC1, CSKMT, CSPG4, CTBS, CTR9, CTSF, CXCL14, CYBRD1, CYFIP2, CYP51A1, DAPL1, DBF4, DCDC1, DDAH1, DDX60, DDX60L, DEPDC7, DIRAS1, DLGAP3, DLX3, DNAH10, DNAH3, DNAH9, DNAJC24, DOC2A, DPF1, DPF2, DRG2, DTX3L, DUOX2, EFHC2, EFHD1, EFNA2, EHD1, EIF3F, EIF3M, EIF4A2, ELAVL2, ELAVL3, ELP4, EML3, EMSY, ENO2, EPB42, EPS8L1, ERAP2, F2R, FAM110D, FAM111A, FAM131B, FAM20C, FAM241A, FAM89A, FANK1, FAT2, FAXC, FBN1, FCHSD2, FEZ1, FGF1, FGF3, FHAD1, FHIP1B, FILIP1L, FMN2, FN3K, FOLR1, FOXC1, FRMD8, FZD7, GALNT18, GANAB, GAS2, GCSAM, GDF6, GHR, GLI1, GLT1D1, GOLGA7B, GPC3, GPR22, GPR26, GRIK4, GRK5, GRM8, GSAP, H2AC20, H2AC6, H2BC18, H2BC21, H2BC9, H3C10, HARBI1, HERC6, HES4, HIPK3, HMGCS1, HOXC8, HOXC9, HPS5, HPSE2, HRCT1, HRH3, HS3ST2, HS3ST5, HS6ST2, HSDL2, HTR1E, HTR6, HTRA1, ICAM1, IER3, IFIH1, IFIT2, IFITM3, IGFBP4, IKBKE, IKZF1, IL1RAPL1, IL1RN, IL32, INPPL1, IRAG1, IRF6, ITPRIPL1, KCNC4, KCNH8, KCNK10, KCNK13, KCNK6, KCNN3, KCTD14, KDM2A, KIF21A, KLF7, KLHL14, L3MBTL4, LAMA3, LAMB2, LBHD1, LCN1, LDLRAD4, LGALS1, LGALSL, LGR4, LHFPL4, LIPG, LMO2, LMO4, LPXN, LRATD1, LRP4, LRP5, LRRC10B, LRRC4C, LTBP1, LTBP3, LYPD1, MAN1C1, MANBA, MAP3K5, MCM6, MCM7, MECOM, MED19, MEN1, MERTK, MFAP4, MGAT3, MGLL, MICAL2, MIMS2, MITF, MMP24, MMP28, MOK, MOV10, MPPED2, MRPL16, MSI1, MT1E, MT2A, MTCL3, MTMR7, MUC15, MVP, MYB, MYO7A, NACAD, NACC2, NADSYN1, NANOS1, NAT10, NCAPG2, NECAB1, NEFL, NEFM, NEGR1, NEU3, NEUROD4, NFIX, NFKB2, NHERF1, NLGN1, NLGN3, NLRC5, NLRP1, NME2, NPY, NR1H3, NRSN1, NTF3, NUDT11, NUMA1, NXPH2, OAF, OCA2, ODAM, OSBP, OSCP1, PABPC4L, PAK5, PALM3, PALMD, PAMR1, PANX2, PBX1, PBXIP1, PCOLCE, PCSK2, PDGFD, PDHX, PDZD4, PELI3, PEX16, PFKFB4, PGPEP1, PHACTR1, PHACTR3, PHF24, PIDD1, PIK3C2A, PIR, PITPNM1, PKHD1, PKMYT1, PLCG2, PLD1, PLD5, PLEKHG4B, PLIN2, PLLP, PLPP2, PLPP3, PPFIBP1, PPIC, PPP1R1A, PPP1R3B, PPP1R3F, PRDM11, PRDM6, PRELID3B, PRICKLE2, PRKCSH, PRR5L, PRRG4, PRRT2, PSMB10, PSMB8, PTGIS, PTPN14, PTPRN, PYGM, QSOX1, RAB30, RAB37, RAP1GAP, RAP2B, RASGRP1, RASSF2, RBM4, RCSD1, RD3, REEP1, RELA, RELB, RERG, REST, RGS11, RGS7, RHBDL3, RHOG, RILPL2, RIMKLA, RIMS4, RIN1, RNF141, RNF157, RNF169, RPS6KL1, RRAS2, RXFP2, S100B, SACK1H, SBK1, SCRT2, SELENOH, SEMA3A, SEMA5A, SEPTIN14, SEPTIN4, SERPINB1, SERPINF1, SERPING1, SERPINH1, SESTD1, SEZ6, SFRP2, SHISA6, SIX2, SIX5, SLC13A3, SLC16A10, SLC16A14, SLC18A3, SLC1A2, SLC22A4, SLC25A48, SLC27A3, SLC35C1, SLC43A1, SLC4A3, SLC6A12, SMPD1, SMPD3, SOAT2, SORCS2, SORCS3, SOX11, SP100, SPINT1, SPRY3, SPTY2D1, SRRM4, SSH3, ST6GAL2, ST6GALNAC2, ST8SIA1, STEAP3, STIM1, STK32A, STX5, SVOP, SYNGR3, SYT2, SYT3, SYT9, SYVN1, TAF6L, TAFA4, TAFA5, TAP2, TAPBP, TAPBPL, TBC1D2, TCEAL7, TCF15, TCF7L2, TCIRG1, TCP11L2, TFAP2D, TKFC, TLR1, TMCO4, TMEM102, TMEM132D, TMEM134, TMEM138, TMEM151B, TMEM169, TMEM179B, TMEM200C, TMEM215, TMEM223, TMEM63A, TMEM86A, TMSB15A, TMT1A, TMTC1, TMX2, TNFAIP3, TNFRSF1B, TPP1, TRAF6, TRIM25, TRIM3, TRIM38, TRIM44, TRIM67, TRPM6, TSKU, TSLP, TSPAN11, TSPAN18, TSPAN8, TTBK1, TTC17, TTC9, TTC9C, TUBB2A, TUBB2B, TUBB3, UBA7, UBE2L6, UBXN10, UEVLD, USP35, VDR, VGF, VPS51, VSNL1, WHRN, WNT11, WNT5A, WT1, XRRA1, ZBTB3, ZBTB7C, ZCCHC24, ZDHHC5, ZFP91, ZNF214, ZNF488, ZNF750, ZNF783, ZNHIT2, ZNRD2
Column: NIHMS2078014-supplement-Data4.xlsx-Deregulated_genes_FDR005absLog2-Symbol

Paper: PMC12057689
